Paper: PMC11945963
Source: Rummagene, which extracts columns of genes from supplementary tables. Genes are given as human symbols even where the study used another organism, and not in the table's order.

Column: vetsci-12-00219.nxml-Table_1-Examined_Marker
Genes (8): EPAS1, FBXL12, GAPDH, GCLC, GCLM, KPNA7, LRRK1, SIRT1
